Paper: PMC10161095
Source: Rummagene, which extracts columns of genes from supplementary tables. Genes are given as human symbols even where the study used another organism, and not in the table's order.

Column: pnas.2221175120.sd05.xlsx-Dataset_S5_Fig_4A-elements
Caption: Dataset S05 (XLSX)  Click here for additional data file
Genes (1787): ACSBG1 ACSS1 ADGRG1 ADNP ADNP2 AEBP1 AEBP2 AFAP1L1 AGT AHCTF1 AHDC1 AHR AHRR AIRE AKAP8 AKAP8L AKNA ALX1 ALX3 ALX4 ANHX ANKZF1 ANXA1 ANXA6 AR ARAP3 ARG2 ARGFX ARHGAP25 ARHGAP31 ARHGAP35 ARHGEF2 ARID2 ARID3A ARID3B ARID3C ARID5A ARID5B ARNT ARNT2 ARX ASCL1 ASCL2 ASCL3 ASCL4 ASCL5 ASH1L ATF1 ATF2 ATF3 ATF4 ATF5 ATF6 ATF6B ATF7 ATMIN ATOH1 ATOH7 ATOH8 ATP1A2 ATP1B2 BACH1 BACH2 BARHL1 BARHL2 BARX1 BARX2 BATF BATF2 BATF3 BAZ2A BAZ2B BBX BCAM BCAR3 BCAT1 BCL11A BCL11B BCL6 BCL6B BHLHA15 BHLHA9 BHLHE22 BHLHE23 BHLHE40 BHLHE41 BIN1 BMAL1 BMAL2 BNC1 BNC2 BOP1 BORCS8-MEF2B BPTF BRF2 BSX BZW2 CA12 CAMKK1 CAMTA1 CAMTA2 CAPN5 CARF CASZ1 CAV1 CBLL2 CBX2 CC2D1A CCDC169-SOHLH2 CCDC17 CCND2 CD9 CDC42EP3 CDC5L CDX1 CDX2 CDX4 CEBPA CEBPB CEBPD CEBPE CEBPG CEBPZ CENPA CENPB CENPS CENPT CENPX CGGBP1 CHAMP1 CHCHD3 CIC CLOCK CNOT12 CORO2B COTL1 CPEB1 CPXCR1 CREB1 CREB3 CREB3L1 CREB3L2 CREB3L3 CREB3L4 CREB5 CREBL2 CREBZF CREM CRX CRYAB CSK CSPG4 CSRNP1 CSRNP2 CSRNP3 CSRP1 CTCF CTCFL CUX1 CUX2 CXXC1 CXXC4 CXXC5 DACH1 DACH2 DBP DBX1 DBX2 DDAH2 DDIT3 DEAF1 DLX1 DLX2 DLX3 DLX4 DLX5 DLX6 DMBX1 DMRT1 DMRT2 DMRT3 DMRTA1 DMRTA2 DMRTB1 DMRTC2 DMTF1 DNMT1 DNTTIP1 DOT1L DPF1 DPF3 DPRX DR1 DRAP1 DRGX DUX1 DUX3 DUX4 DUXA DYSF DZIP1 E2F1 E2F2 E2F3 E2F4 E2F5 E2F6 E2F7 E2F8 E4F1 EBF1 EBF2 EBF3 EBF4 ECE1 EEA1 EFNB1 EGR1 EGR2 EGR3 EGR4 EHD4 EHF ELF1 ELF2 ELF3 ELF4 ELF5 ELK1 ELK3 ELK4 EMX1 EMX2 EN1 EN2 ENDOD1 ENG ENO1 EOMES EPAS1 EPHA2 EPHB2 EPHB3 ERF ERG ESR1 ESR2 ESRRA ESRRB ESRRG ESX1 ETS1 ETS2 ETV1 ETV2 ETV3 ETV3L ETV4 ETV5 ETV6 ETV7 EVX1 EVX2 FABP3 FAM170A FAM219A FBN2 FBXL19 FERD3L FEV FEZF1 FEZF2 FIGLA FIZ1 FLI1 FLNA FLNB FLYWCH1 FOS FOSB FOSL1 FOSL2 FOXA1 FOXA2 FOXA3 FOXB1 FOXB2 FOXC1 FOXC2 FOXD1 FOXD2 FOXD3 FOXD4 FOXD4L1 FOXD4L3 FOXD4L4 FOXD4L5 FOXD4L6 FOXE1 FOXE3 FOXF1 FOXF2 FOXG1 FOXH1 FOXI1 FOXI2 FOXI3 FOXJ1 FOXJ2 FOXJ3 FOXK1 FOXK2 FOXL1 FOXL2 FOXM1 FOXN1 FOXN2 FOXN3 FOXN4 FOXO1 FOXO3 FOXO4 FOXO6 FOXP1 FOXP2 FOXP3 FOXP4 FOXQ1 FOXR1 FOXR2 FOXS1 FYN GABPA GAS7 GATA1 GATA2 GATA3 GATA4 GATA5 GATA6 GATAD2A GATAD2B GBX1 GBX2 GCM1 GCM2 GFI1 GFI1B GLI1 GLI2 GLI3 GLI4 GLIPR2 GLIS1 GLIS2 GLIS3 GLMP GLYR1 GMEB1 GMEB2 GPBP1 GPBP1L1 GPM6B GRAMD1A GRB10 GRHL1 GRHL2 GRHL3 GSC GSC2 GSX1 GSX2 GTF2B GTF2I GTF2IRD1 GTF2IRD2 GTF2IRD2B GTF3A GYPC GZF1 HAND1 HAND2 HBP1 HDX HELT HES1 HES2 HES3 HES4 HES5 HES6 HES7 HESX1 HEY1 HEY2 HEYL HHEX HIC1 HIC2 HIF1A HIF3A HINFP HIVEP1 HIVEP2 HIVEP3 HK1 HLF HLX HMBOX1 HMG20A HMG20B HMGA1 HMGA2 HMGN3 HMX1 HMX2 HMX3 HNF1A HNF1B HNF4A HNF4G HOMEZ HOXA1 HOXA10 HOXA11 HOXA13 HOXA2 HOXA3 HOXA4 HOXA5 HOXA6 HOXA7 HOXA9 HOXB1 HOXB13 HOXB2 HOXB3 HOXB4 HOXB5 HOXB6 HOXB7 HOXB8 HOXB9 HOXC10 HOXC11 HOXC12 HOXC13 HOXC4 HOXC5 HOXC6 HOXC8 HOXC9 HOXD1 HOXD10 HOXD11 HOXD12 HOXD13 HOXD3 HOXD4 HOXD8 HOXD9 HSF1 HSF2 HSF4 HSF5 HSFX1 HSFX2 HSFY1 HSFY2 IGFBP2 IKZF1 IKZF2 IKZF3 IKZF4 IKZF5 INF2 INPP5F INSM1 INSM2 IRF1 IRF2 IRF3 IRF4 IRF5 IRF6 IRF7 IRF8 IRF9 IRX1 IRX2 IRX3 IRX4 IRX5 IRX6 ISL1 ISL2 ISX ITGA9 ITGB5 JAZF1 JDP2 JRK JRKL JUN JUNB JUND KAT7 KCMF1 KCNIP3 KDM2A KDM2B KDM5B KIN KLF1 KLF10 KLF11 KLF12 KLF13 KLF14 KLF15 KLF16 KLF17 KLF2 KLF3 KLF4 KLF5 KLF6 KLF7 KLF8 KLF9 KMT2A KMT2B L3MBTL1 L3MBTL3 L3MBTL4 LBX1 LBX2 LCOR LCORL LEF1 LEUTX LGALS3 LGALS3BP LHX1 LHX2 LHX3 LHX4 LHX5 LHX6 LHX8 LHX9 LIMK2 LIN28A LIN28B LIN54 LMNA LMX1A LMX1B LSS LTF LYL1 MACROD1 MAF MAFA MAFB MAFF MAFG MAFK MAGED2 MAPKAPK3 MAX MAZ MBD1 MBD2 MBD3 MBD4 MBD6 MBNL2 MECOM MECP2 MEF2A MEF2B MEF2C MEF2D MEIS1 MEIS2 MEIS3 MEOX1 MEOX2 MESP1 MESP2 MGA MGLL MITF MIXL1 MKX MLX MLXIP MLXIPL MNT MNX1 MSANTD1 MSANTD3 MSANTD4 MSC MSGN1 MSI1 MSN MSX1 MSX2 MTERF1 MTERF2 MTERF3 MTERF4 MTF1 MTF2 MTHFD1 MTHFD1L MXD1 MXD3 MXD4 MXI1 MYB MYBL1 MYBL2 MYC MYCL MYCN MYF5 MYF6 MYH9 MYLK MYNN MYO1B MYOD1 MYOF MYOG MYPOP MYRF MYRFL MYSM1 MYT1 MYT1L MZF1 NACC2 NAIF1 NANOG NANOGNB NANOGP8 NAV1 NAV2 NCOA1 NCOA2 NCOA3 NDRG2 NDRG4 NEK6 NES NEUROD1 NEUROD2 NEUROD4 NEUROD6 NEUROG1 NEUROG2 NEUROG3 NF1 NFAT5 NFATC1 NFATC2 NFATC3 NFATC4 NFE2 NFE2L1 NFE2L2 NFE2L3 NFIA NFIB NFIC NFIL3 NFIX NFKB1 NFKB2 NFX1 NFXL1 NFYA NFYB NFYC NGEF NGFR NHERF2 NHLH1 NHLH2 NHSL2 NID1 NKRF NKX1-1 NKX1-2 NKX2-1 NKX2-2 NKX2-3 NKX2-4 NKX2-5 NKX2-6 NKX2-8 NKX3-1 NKX3-2 NKX6-1 NKX6-2 NKX6-3 NLN NME2 NOBOX NOTCH1 NOTO NPAS1 NPAS2 NPAS3 NPAS4 NR0B1 NR1D1 NR1D2 NR1H2 NR1H3 NR1H4 NR1I2 NR1I3 NR2C1 NR2C2 NR2E1 NR2E3 NR2F1 NR2F2 NR2F6 NR3C1 NR3C2 NR4A1 NR4A2 NR4A3 NR5A1 NR5A2 NR6A1 NRF1 NRL NRP2 OBSL1 OCIAD2 OLIG1 OLIG2 OLIG3 ONECUT1 ONECUT2 ONECUT3 OSR1 OSR2 OTP OTX1 OTX2 OVOL1 OVOL2 OVOL3 PA2G4 PALM2AKAP2 PARVB PATZ1 PAX1 PAX2 PAX3 PAX4 PAX5 PAX6 PAX7 PAX8 PAX9 PBX1 PBX2 PBX3 PBX4 PC PCDH1 PCGF2 PCGF6 PCSK6 PDX1 PDZRN3 PEG3 PFKP PGR PHC2 PHF1 PHF19 PHF20 PHF21A PHOX2A PHOX2B PIN1 PINX1 PIPOX PITX1 PITX2 PITX3 PKIG PKNOX1 PKNOX2 PLA2G4A PLAG1 PLAGL1 PLAGL2 PLCB1 PLEKHA2 PLOD1 PLSCR1 PODXL POGK POP1 POU1F1 POU2AF1 POU2F1 POU2F2 POU2F3 POU3F1 POU3F2 POU3F3 POU3F4 POU4F1 POU4F2 POU4F3 POU5F1 POU5F1B POU5F2 POU6F1 POU6F2 PPARA PPARD PPARG PPP1R14C PRDM1 PRDM10 PRDM12 PRDM13 PRDM14 PRDM15 PRDM16 PRDM2 PRDM4 PRDM5 PRDM6 PRDM8 PRDM9 PREB PREX1 PRKCD PRMT3 PROP1 PROX1 PROX2 PRR12 PRRX1 PRRX2 PTF1A PURA PURB PURG RAG1 RAI14 RARA RARB RARG RASSF5 RAX RAX2 RBAK RBCK1 RBPJ RBPJL RBSN REL RELA RELB REPIN1 REST REXO4 RFTN1 RFX1 RFX2 RFX3 RFX4 RFX5 RFX6 RFX7 RFX8 RHOB RHOXF1 RHOXF2 RHOXF2B RIN1 RLBP1 RLF RORA RORB RORC RPS6KA1 RREB1 RUNX1 RUNX2 RUNX3 RXRA RXRB RXRG S100A16 S100A4 S100B SAFB SAFB2 SALL1 SALL2 SALL3 SALL4 SATB1 SATB2 SCAND3 SCARB1 SCMH1 SCML4 SCRT1 SCRT2 SCX SEBOX SELENBP1 SERINC5 SERPINH1 SETBP1 SETDB1 SETDB2 SGSM2 SHOX SHOX2 SIM1 SIM2 SIPA1L1 SIX1 SIX2 SIX3 SIX4 SIX5 SIX6 SKI SKIL SKOR1 SKOR2 SLC1A3 SLC1A5 SLC27A1 SLC2A4RG SLC35F2 SLC39A14 SLC6A6 SLC7A1 SLC7A5 SLC7A8 SLCO4A1 SMAD1 SMAD2 SMAD3 SMAD4 SMAD5 SMAD9 SMYD3 SNAI1 SNAI2 SNAI3 SNAPC2 SNAPC4 SNAPC5 SNTB1 SOHLH1 SOHLH2 SON SOX1 SOX10 SOX11 SOX12 SOX13 SOX14 SOX15 SOX17 SOX18 SOX2 SOX21 SOX3 SOX30 SOX4 SOX5 SOX6 SOX7 SOX8 SOX9 SP1 SP100 SP110 SP140 SP140L SP2 SP3 SP4 SP5 SP6 SP7 SP8 SP9 SPARC SPDEF SPEN SPI1 SPIB SPIC SPRY4 SPZ1 SRCAP SREBF1 SREBF2 SRF SRY ST18 STAT1 STAT2 STAT3 STAT4 STAT5A STAT5B STAT6 STRA6 STX3 TACC2 TAGLN2 TAL1 TAL2 TBP TBPL1 TBPL2 TBR1 TBX1 TBX10 TBX15 TBX18 TBX19 TBX2 TBX20 TBX21 TBX22 TBX3 TBX4 TBX5 TBX6 TBXT TCF12 TCF15 TCF20 TCF21 TCF23 TCF24 TCF3 TCF4 TCF7 TCF7L1 TCF7L2 TCFL5 TEAD1 TEAD2 TEAD3 TEAD4 TEF TERB1 TERF1 TERF2 TESC TET1 TET2 TET3 TFAP2A TFAP2B TFAP2C TFAP2D TFAP2E TFAP4 TFCP2 TFCP2L1 TFDP1 TFDP2 TFDP3 TFE3 TFEB TFEC TGIF1 TGIF2 TGIF2LX TGIF2LY THAP1 THAP10 THAP11 THAP12 THAP2 THAP3 THAP4 THAP5 THAP6 THAP7 THAP8 THAP9 THRA THRB THYN1 TIGD1 TIGD2 TIGD3 TIGD4 TIGD5 TIGD6 TIGD7 TKT TLX1 TLX2 TLX3 TMF1 TNS1 TOPORS TP53 TP63 TP73 TPPP3 TPRX1 TRAFD1 TRERF1 TRPS1 TSC22D1 TSHZ1 TSHZ2 TSHZ3 TSPO TTF1 TTYH1 TWIST1 TWIST2 UBASH3B UBE2L6 UBP1 UNCX USF1 USF2 USF3 VAX1 VAX2 VDR VENTX VEZF1 VSX1 VSX2 WIZ WT1 XBP1 XPA YBX1 YBX2 YBX3 YY1 YY2 ZBED1 ZBED11 ZBED2 ZBED3 ZBED4 ZBED5 ZBED6 ZBTB1 ZBTB10 ZBTB11 ZBTB12 ZBTB14 ZBTB16 ZBTB17 ZBTB18 ZBTB2 ZBTB20 ZBTB21 ZBTB22 ZBTB24 ZBTB25 ZBTB26 ZBTB3 ZBTB32 ZBTB33 ZBTB34 ZBTB35 ZBTB37 ZBTB38 ZBTB39 ZBTB4 ZBTB40 ZBTB41 ZBTB42 ZBTB43 ZBTB44 ZBTB45 ZBTB46 ZBTB47 ZBTB48 ZBTB49 ZBTB5 ZBTB6 ZBTB7A ZBTB7B ZBTB7C ZBTB8A ZBTB8B ZBTB9 ZC3H8 ZEB1 ZEB2 ZFAT ZFHX2 ZFHX3 ZFHX4 ZFP1 ZFP14 ZFP2 ZFP28 ZFP3 ZFP30 ZFP37 ZFP41 ZFP42 ZFP57 ZFP62 ZFP64 ZFP69 ZFP69B ZFP82 ZFP90 ZFP91 ZFP92 ZFPM1 ZFPM2 ZFTA ZFX ZFY ZGLP1 ZGPAT ZHX1 ZHX2 ZHX3 ZIC1 ZIC2 ZIC3 ZIC4 ZIC5 ZIK1 ZIM2 ZIM3 ZKSCAN1 ZKSCAN2 ZKSCAN3 ZKSCAN4 ZKSCAN5 ZKSCAN7 ZKSCAN8 ZMAT1 ZMAT4 ZNF10 ZNF100 ZNF101 ZNF107 ZNF112 ZNF114 ZNF117 ZNF12 ZNF121 ZNF124 ZNF132 ZNF133 ZNF134 ZNF135 ZNF136 ZNF138 ZNF14 ZNF140 ZNF141 ZNF142 ZNF143 ZNF146 ZNF148 ZNF154 ZNF155 ZNF157 ZNF16 ZNF160 ZNF165 ZNF169 ZNF17 ZNF174 ZNF175 ZNF177 ZNF18 ZNF180 ZNF181 ZNF182 ZNF184 ZNF189 ZNF19 ZNF195 ZNF197 ZNF2 ZNF20 ZNF200 ZNF202 ZNF205 ZNF207 ZNF208 ZNF211 ZNF212 ZNF213 ZNF214 ZNF215 ZNF217 ZNF219 ZNF22 ZNF221 ZNF222 ZNF223 ZNF224 ZNF225 ZNF226 ZNF227 ZNF229 ZNF23 ZNF230 ZNF232 ZNF233 ZNF234 ZNF235 ZNF236 ZNF239 ZNF24 ZNF248 ZNF25 ZNF250 ZNF251 ZNF253 ZNF254 ZNF256 ZNF257 ZNF26 ZNF260 ZNF263 ZNF264 ZNF266 ZNF267 ZNF268 ZNF273 ZNF274 ZNF275 ZNF276 ZNF277 ZNF28 ZNF280A ZNF280B ZNF280C ZNF280D ZNF281 ZNF282 ZNF283 ZNF284 ZNF285 ZNF286A ZNF287 ZNF292 ZNF296 ZNF3 ZNF30 ZNF300 ZNF302 ZNF304 ZNF311 ZNF316 ZNF317 ZNF318 ZNF319 ZNF32 ZNF320 ZNF322 ZNF324 ZNF324B ZNF326 ZNF329 ZNF331 ZNF333 ZNF334 ZNF335 ZNF337 ZNF33A ZNF33B ZNF34 ZNF341 ZNF343 ZNF345 ZNF346 ZNF347 ZNF35 ZNF350 ZNF354A ZNF354B ZNF354C ZNF358 ZNF362 ZNF365 ZNF366 ZNF367 ZNF37A ZNF382 ZNF383 ZNF384 ZNF385A ZNF385B ZNF385C ZNF385D ZNF391 ZNF394 ZNF395 ZNF396 ZNF397 ZNF398 ZNF404 ZNF407 ZNF408 ZNF41 ZNF410 ZNF414 ZNF415 ZNF416 ZNF417 ZNF418 ZNF419 ZNF420 ZNF423 ZNF425 ZNF426 ZNF428 ZNF429 ZNF43 ZNF430 ZNF431 ZNF432 ZNF433 ZNF436 ZNF438 ZNF439 ZNF44 ZNF440 ZNF441 ZNF442 ZNF443 ZNF444 ZNF445 ZNF446 ZNF449 ZNF45 ZNF451 ZNF454 ZNF460 ZNF461 ZNF462 ZNF467 ZNF468 ZNF469 ZNF470 ZNF471 ZNF473 ZNF474 ZNF479 ZNF48 ZNF480 ZNF483 ZNF484 ZNF485 ZNF486 ZNF487 ZNF488 ZNF490 ZNF491 ZNF492 ZNF493 ZNF496 ZNF497 ZNF500 ZNF501 ZNF502 ZNF503 ZNF506 ZNF507 ZNF510 ZNF511 ZNF512 ZNF512B ZNF513 ZNF514 ZNF516 ZNF517 ZNF518A ZNF518B ZNF519 ZNF521 ZNF524 ZNF525 ZNF526 ZNF527 ZNF528 ZNF529 ZNF530 ZNF532 ZNF534 ZNF536 ZNF540 ZNF541 ZNF543 ZNF544 ZNF546 ZNF547 ZNF548 ZNF549 ZNF550 ZNF551 ZNF552 ZNF554 ZNF555 ZNF556 ZNF557 ZNF558 ZNF559 ZNF560 ZNF561 ZNF562 ZNF563 ZNF564 ZNF565 ZNF566 ZNF567 ZNF568 ZNF569 ZNF57 ZNF570 ZNF571 ZNF572 ZNF573 ZNF574 ZNF575 ZNF576 ZNF577 ZNF578 ZNF579 ZNF580 ZNF581 ZNF582 ZNF583 ZNF584 ZNF585A ZNF585B ZNF586 ZNF587 ZNF587B ZNF589 ZNF592 ZNF594 ZNF595 ZNF596 ZNF597 ZNF598 ZNF599 ZNF600 ZNF605 ZNF606 ZNF607 ZNF608 ZNF609 ZNF610 ZNF611 ZNF613 ZNF614 ZNF615 ZNF616 ZNF618 ZNF619 ZNF620 ZNF621 ZNF623 ZNF624 ZNF625 ZNF626 ZNF627 ZNF628 ZNF629 ZNF630 ZNF639 ZNF641 ZNF644 ZNF646 ZNF648 ZNF649 ZNF652 ZNF653 ZNF654 ZNF655 ZNF658 ZNF66 ZNF660 ZNF662 ZNF664 ZNF665 ZNF667 ZNF668 ZNF669 ZNF670 ZNF671 ZNF672 ZNF674 ZNF675 ZNF676 ZNF677 ZNF678 ZNF679 ZNF680 ZNF681 ZNF682 ZNF683 ZNF684 ZNF687 ZNF688 ZNF689 ZNF69 ZNF691 ZNF692 ZNF695 ZNF696 ZNF697 ZNF699 ZNF7 ZNF70 ZNF700 ZNF701 ZNF703 ZNF704 ZNF705A ZNF705B ZNF705D ZNF705G ZNF706 ZNF707 ZNF708 ZNF709 ZNF71 ZNF710 ZNF711 ZNF713 ZNF714 ZNF716 ZNF717 ZNF718 ZNF721 ZNF724 ZNF726 ZNF727 ZNF728 ZNF729 ZNF730 ZNF732 ZNF735 ZNF736 ZNF737 ZNF74 ZNF740 ZNF746 ZNF747 ZNF749 ZNF750 ZNF75A ZNF75D ZNF76 ZNF761 ZNF763 ZNF764 ZNF765 ZNF766 ZNF768 ZNF77 ZNF770 ZNF771 ZNF772 ZNF773 ZNF774 ZNF775 ZNF776 ZNF777 ZNF778 ZNF780A ZNF780B ZNF782 ZNF783 ZNF784 ZNF785 ZNF786 ZNF787 ZNF789 ZNF79 ZNF790 ZNF791 ZNF792 ZNF793 ZNF799 ZNF8 ZNF80 ZNF800 ZNF804A ZNF804B ZNF805 ZNF808 ZNF81 ZNF813 ZNF814 ZNF816 ZNF821 ZNF823 ZNF827 ZNF829 ZNF83 ZNF830 ZNF831 ZNF835 ZNF836 ZNF837 ZNF84 ZNF841 ZNF843 ZNF844 ZNF845 ZNF846 ZNF85 ZNF850 ZNF852 ZNF853 ZNF860 ZNF865 ZNF875 ZNF878 ZNF879 ZNF880 ZNF883 ZNF888 ZNF891 ZNF90 ZNF91 ZNF92 ZNF93 ZNF98 ZNF99 ZSCAN1 ZSCAN10 ZSCAN12 ZSCAN16 ZSCAN18 ZSCAN2 ZSCAN20 ZSCAN21 ZSCAN22 ZSCAN23 ZSCAN25 ZSCAN26 ZSCAN29 ZSCAN30 ZSCAN31 ZSCAN32 ZSCAN4 ZSCAN5A ZSCAN5B ZSCAN5C ZSCAN9 ZUP1 ZXDA ZXDB ZXDC ZZZ3

Column: pnas.2221175120.sd02.xlsx-Dataset_S2_RNA_seq-Gene
Caption: Dataset S02 (XLSX)  Click here for additional data file
Genes (1891): ABCA13 ABCA4 ABCA5 ABCB10 ABCC4 ABCD1 ABCD2 ABCG1 ABHD11 ABHD17C ABLIM2 ABTB1 ABTB2 ACHE ACKR3 ACOX2 ACRBP ACSBG1 ACSL4 ACSS1 ACTA2 ACTG2 ACTL6B ACTN1 ACTN2 ADAM12 ADAM15 ADAM19 ADAMTS12 ADAMTS14 ADAMTS17 ADAMTS18 ADAMTS20 ADAMTS4 ADAMTS5 ADAMTS6 ADAMTSL1 ADAT2 ADCY1 ADGRA2 ADGRB1 ADGRB3 ADGRD1 ADGRE5 ADGRG1 ADGRV1 ADISSP ADM5 ADORA1 ADRA1A ADRA2C ADRB1 AEBP1 AFAP1L1 AGBL4 AGO4 AGT AHDC1 AHNAK2 AHRR AIF1L AIFM3 AIMP2 AJAP1 AK8 AKAP3 AKNA AKR1C2 AKTIP ALCAM ALDH1A2 ALDH1B1 ALDH1L1 ALDH1L2 ALDH4A1 ALG3 ALK ALPK2 ALPL AMD1 AMER1 AMOT AMPD2 AMPH ANGPTL1 ANGPTL2 ANKDD1A ANKRD24 ANKRD33B ANOS1 ANXA1 ANXA6 APBA1 APBB2 APLP1 APOC1 APOC2 APOL3 AQP1 AQP11 AQP7 ARAP3 ARG2 ARHGAP19 ARHGAP22 ARHGAP23 ARHGAP25 ARHGAP31 ARHGDIB ARHGEF17 ARHGEF2 ARHGEF4 ARID3A ARID3B ARID5A ARL4A ARL4AP5 ARL4C ARMC12 ARMH1 ARSI ASAH2 ASB13 ASB2 ASB5 ASPHD1 ASPNAT ATF3 ATG10 ATG16L1 ATG9B ATP1A2 ATP1B2 ATP2A1 ATP2B2 ATP6V0E2 ATP6V1G2 ATP9A AVEN AVPR1A AXL AZIN2 B3GAT1 B3GNT9 B4GALNT3 BAALC BACH2 BAG2 BASP1 BBOF1 BBS4 BCAM BCAR3 BCAS3 BCAT1 BCHE BCL11B BCL3 BCL9 BEX1 BFSP1 BHLHE41 BICC1 BICRAL BIN1 BLACAT1 BLID BMF BMP2 BMP3 BMP5 BMP8B BOC BOP1 BORCS6 BRINP1 BRINP3 BSN BST2 BTBD17 BTBD19 BTG1 BTN3A2 BZW2 C11orf96 C19orf73 C1orf54 C1orf56 C2CD2 C2CD4C C2orf76 C2orf80 C2orf81 C3orf52 C4A C4B C4orf54 C5 C8orf48 CA11 CA12 CA2 CA9 CAB39L CABCOCO1 CACNA1C CACNA1E CACNA1G CACNA2D4 CACNG8 CADM2 CADPS CALB1 CALB2 CALCB CALCOCO1 CALHM2 CALM1 CALML4 CAMK2A CAMK2B CAMKK1 CAMKV CAPN11 CAPN5 CARD10 CARD16 CARD9 CARF CARMIL1 CASP1 CASP9 CASQ1 CASTOR2 CAV1 CAVIN3 CBFA2T3 CBLN1 CBR3 CBY1 CCDC106 CCDC121 CCDC136 CCDC148 CCDC152 CCDC154 CCDC160 CCDC171 CCDC188 CCDC191 CCDC33 CCDC7 CCDC74A CCDC74B CCDC78 CCDC85B CCDC86 CCDC88C CCDC9B CCL15 CCN1 CCNB1IP1 CCNB3 CCND2 CCNG2 CD163L1 CD200 CD248 CD34 CD4 CD81 CD9 CD93 CDC42EP1 CDC42EP2 CDC42EP3 CDC42EP5 CDCA7 CDH10 CDH15 CDH19 CDH22 CDH24 CDH5 CDK5R1 CDK5R2 CDKL2 CDKN1A CDKN1C CEACAM19 CEBPB CELF5 CELSR3 CEP19 CERS4 CETP CFAP184 CFAP263 CFAP418 CFAP45 CHAC2 CHCHD10 CHD3 CHGB CHI3L1 CHIC2 CHL1 CHPF CHRDL1 CHRFAM7A CHRNA7 CHRNA9 CHRNB2 CHRND CHST11 CHST15 CHST3 CHST8 CIB1 CIMAP3 CISD1 CISH CITED1 CITED2 CKB CLCF1 CLCNKA CLEC18A CLIC1 CLIC2 CLIP3 CLMN CLMP CLN6 CLPSL2 CLUH CLXN CMKLR1 CMTM7 CNIH2 CNIH3 CNOT12 CNR1 CNTFR CNTN1 CNTNAP3 CNTNAP5 COA7 COL13A1 COL18A1 COL1A1 COL20A1 COL22A1 COL27A1 COL28A1 COL3A1 COL5A1 COL6A1 COL9A2 COL9A3 COPZ2 COQ8A CORO2A CORO2B COTL1 COXFA4L2 CPNE4 CPNE5 CRLF1 CRTAP CRYAB CSF1 CSF1R CSK CSMD1 CSNK2A3 CSPG4 CSRNP1 CSRP1 CTC1 CTSV CTU1 CX3CL1 CXADR CXXC4 CXXC5 CYLD CYP27B1 CYP4A22 CYP7B1 CYRIA CYTL1 DAB1 DAGLA DAO DAPK1 DBI DBNDD1 DBP DCAF13 DCAF4 DCAF4L2 DCAF5 DCLK1 DCTPP1 DDAH2 DDIT4 DDN DDX21 DENND11 DENND2A DENND6B DEPP1 DERL3 DGKB DHFR DIAPH2 DIO2 DIPK1A DISC1 DISP2 DKC1 DKK1 DKK3 DKKL1 DLGAP3 DLK2 DLL1 DLL3 DLX1 DLX2 DLX3 DMD DMTN DNAAF11 DNAH5 DNAH9 DNAJB2 DNAJB7 DNAJC12 DNAJC22 DNAJC4 DNASE2 DNER DNPEP DOCK10 DOK4 DPF1 DPP4 DPY19L3 DRAXIN DRC1 DRC10 DSCAM DSEL DTX4 DUOX1 DUSP2 DUSP23 DUSP26 DUSP5 DUSP7 DUSP9 DYNC1I1 DYSF EAF2 EBF2 EBP ECE1 ECEL1 ECHDC1 ECM1 ECSCR EDA EDARADD EDNRB EEF1AKMT4 EEF1E1 EEF2K EFCC1 EFHC2 EFHD2 EFNA1 EFNB1 EFNB2 EGF EGFL8 EGLN3 EHD4 EIF3CL EIF4A1 EIF4EBP1 ELAPOR2 ELF1 ELL2 ELMOD1 ELOVL3 ELOVL6 EMC9 EMID1 EMILIN1 EMP3 ENDOD1 ENG ENKUR ENO1 ENO2 ENPP2 EPHA2 EPHA5 EPHB2 EPHB3 ERAP2 ERBB4 ERCC1 ERRFI1 ERVMER34-1 ESPN ESRRA ETHE1 ETS2 ETV1 EXOC3L2 EXOSC5 EYA2 F12 F2RL1 F3 F7 FABP3 FAM110B FAM110D FAM124B FAM153A FAM162B FAM178B FAM187A FAM20C FAM216A FAM219A FAM227A FAM229B FAM43A FAM81A FAM86B1 FAP FAR2 FASN FAT4 FBF1 FBLIM1 FBLN2 FBN2 FBXL22 FBXL7 FBXO32 FBXO41 FBXO6 FCER1G FCGR2A FCGR2B FCGR2C FER FERMT1 FEV FEZ1 FGD5 FGF11 FGF12 FGFR3 FGFR4 FGFRL1 FHOD1 FIG4 FIGN FJX1 FKBP4 FKBPL FLNA FLNB FLNC FLOT1 FLT3LG FLT4 FN1 FNDC10 FOLH1 FOXD4L1 FOXD4L4 FOXO1 FRMD4B FRY FSIP1 FST FSTL5 FTL FXYD5 FXYD6 FYN FZD5 FZD6 FZD9 GABRA5 GABRR1 GAD1 GAD2 GAL3ST4 GALNS GALNT14 GALNT16 GALNT18 GALNT9 GARNL3 GAS1 GAS7 GATA2 GATA3 GBA1 GBP1 GCA GCNT2 GDF11 GDF15 GDF9 GDPD1 GDPD2 GDPD5 GFPT2 GFRA1 GFY GGT5 GIMAP2 GINS2 GIPR GJA1 GLI1 GLIPR1 GLIPR2 GLRA3 GLRB GLUD2 GM2A GMFG GMPR GNB3 GNG4 GNG7 GNL3 GON7 GPAT3 GPC1 GPC3 GPC4 GPM6B GPR135 GPR137 GPR153 GPR18 GPR21 GPR37 GPR39 GPRASP2 GPRC5C GPSM3 GRAMD1A GRAMD1B GRAP GRAPL GRB10 GRIA2 GRIA4 GRIK3 GRIK4 GRIP2 GRM2 GRM7 GSAP GSDME GSTT2B GTPBP3 GUCY1A2 GYPC H4C4 H4C9 HAGHL HAPLN3 HAS2 HAVCR2 HBEGF HBP1 HCN1 HCN3 HCN4 HDC HES4 HES7 HEY1 HFE HHAT HIC1 HID1 HK1 HK2 HLA-B HLX HMCN1 HMOX1 HOMER1 HOMER3 HOOK2 HR HRH2 HRK HS3ST3A1 HSD11B1L HSPA5 HSPA6 HSPB1 HSPB2 HSPB6 HSPB7 HSPD1 HSPG2 HTRA1 HUS1B ICAM1 IER5L IFFO1 IFFO2 IFI16 IFI30 IFI44 IFI44L IFIT2 IFIT3 IFITM1 IFITM2 IFITM3 IFRD2 IFT22 IFT27 IGDCC3 IGDCC4 IGF2 IGFBP2 IGFBP3 IGFBP4 IGFBP5 IGFBP6 IGFBP7 IGSF11 IGSF9B IKBKE IKZF2 IL10 IL12A IL17D IL17RD IL1R1 IL2RB IL33 IL6R ILDR2 IMP4 IMPDH1 INF2 ING4 INHA INKA1 INKA2 INPP5A INPP5D INPP5F INPP5J IP6K3 IPCEF1 IPO4 IQCE IQCJ-SCHIP1 IRAG1 IRAK2 IRAK4 IRF7 IRF9 IRX2 ISLR ITGA10 ITGA3 ITGA5 ITGA9 ITGB3 ITGB5 ITGB8 ITIH6 ITPKA ITPR1 ITPR3 ITPRIPL1 ITSN2 JADE2 JAG2 JAKMIP1 JAKMIP3 JAM2 JDP2 JHY JPH2 JPH4 JUN KAZN KBTBD11 KBTBD3 KBTBD4 KCNA2 KCNC3 KCNF1 KCNG1 KCNH1 KCNH2 KCNH8 KCNIP3 KCNJ10 KCNJ11 KCNJ2 KCNJ4 KCNJ5 KCNK5 KCNMB1 KCNMB4 KCNN2 KCNN4 KCNQ2 KCTD16 KDM5B KDM7A KHDRBS2 KHDRBS3 KIAA0040 KIAA0408 KIAA1217 KIF21B KIF26A KIF26B KIF5A KIFC2 KIRREL1 KIRREL3 KITLG KLF12 KLF5 KLHDC8A KLHDC8B KLHL24 KLHL27 KLHL29 KLHL30 KLHL4 KLHL5 KLHL6 KLK2 KRT15 KSR1 L1CAM LAMB4 LAMC3 LAMP5 LAP3 LAPTM5 LCA5 LCP1 LDHA LDLRAD4 LEMD1 LFNG LGALS3 LGALS3BP LGI2 LGR4 LGR5 LHFPL3 LIAT1 LIF LIMK1 LIMK2 LIMS2 LIMS4 LINGO1 LIX1 LMNA LMO1 LMO2 LMTK1 LOX LOXL1 LPAR5 LPL LRATD2 LRFN1 LRFN4 LRGUK LRP1 LRP8 LRRC17 LRRC18 LRRC28 LRRC38 LRRC4 LRRC46 LRRC4C LRRC73 LRRIQ1 LRRIQ3 LRRN4CL LRRTM2 LRRTM3 LRTM2 LRTOMT LSP1 LSS LTBP1 LTBP2 LUM LY6E LYAR LYPD1 LYSMD2 MACROD1 MADCAM1 MAGED2 MAGED4 MAGED4B MAGEL2 MAGIX MAML3 MAMLD1 MAN1C1 MAP1LC3B MAP2 MAP2K6 MAPK4 MAPKAPK3 MARS2 MARVELD2 MATCAP2 MATN2 MATR3 MCC MCF2L MCHR1 MCRIP2 MCTP1 MCTS2 MDFI MEOX2 METTL1 MFSD2A MGARP MGAT4B MGLL MGST1 MGST3 MICAL2 MICALL2 MIF4GD MILR1 MINDY1 MLC1 MLKL MLLT3 MLXIPL MMP2 MMP9 MOAP1 MPC1 MPP4 MRM1 MRPL12 MRPL34 MRTO4 MSH4 MSI1 MSN MSR1 MST1 MSX1 MT1X MT2A MTCL3 MTHFD1 MTHFD1L MTSS2 MUC1 MUC12 MYBBP1A MYBPC2 MYBPH MYC MYEF2 MYH14 MYH9 MYLK MYO15B MYO1B MYO1G MYO5B MYOF MYOM1 MYOM2 MYRF N4BP2L1 N4BP3 NAAA NACC2 NANS NAPRT NATD1 NAV1 NAV2 NAV3 NBEA NCAM2 NCAN NCOR2 NCR3LG1 NDRG1 NDRG2 NDRG3 NDRG4 NDST4 NDUFAF2 NDUFC2-KCTD14 NECTIN4 NEDD9 NEK6 NELL1 NEO1 NES NETO1 NEURL1 NEUROD1 NFASC NGEF NGFR NHERF2 NHLRC1 NHS NHSL2 NID1 NID2 NIFK NINJ1 NIPA1 NKAIN1 NLGN4X NLN NLRC5 NMNAT2 NMUR2 NNMT NOC3L NOCT NOL6 NOLC1 NOP16 NOP2 NOP56 NOS2 NOTCH1 NOVA2 NPAS1 NPAS2 NPAS3 NPIPB6 NPNT NPPC NPR1 NPR2 NPTXR NQO1 NR1D1 NR2F1 NR4A1 NR4A2 NRGN NRP2 NRTN NRXN1 NRXN2 NSG2 NSMF NT5E NTS NUDT10 NUDT13 NUDT18 NUDT2 NUDT8 NUPR1 NUTM2A NXPH1 NXPH4 OAF OAS1 OBSCN OBSL1 OCIAD2 ODAD3 OGDHL OLFM2 OLFM3 OLFML3 OLIG1 OLIG2 OMP OPCML OPRL1 OPTN OR2J3 OR2W3 ORAI3 ORM1 OSCP1 OTULINL OXCT2 P2RX5 P2RX6 P2RY1 P3H2 PABPC5 PACRG PAICS PAK5 PALD1 PALM2AKAP2 PALMD PAPOLB PARD6A PARM1 PARP10 PARVB PBX4 PBXIP1 PC PCBD1 PCDH1 PCDH10 PCDH12 PCDH15 PCDH17 PCDH18 PCDH19 PCDH9 PCDHAC1 PCDHGA10 PCDHGA11 PCDHGA9 PCDHGB2 PCDHGB4 PCDHGB5 PCDHGB7 PCDHGC4 PCDHGC5 PCK1 PCP4 PCSK4 PCSK6 PDE2A PDE5A PDE7B PDGFA PDGFB PDGFC PDGFD PDGFRA PDGFRB PDIA5 PDK4 PDLIM1 PDSS1 PDZD2 PDZRN3 PEDS1-UBE2V1 PEG10 PEG3 PELI1 PELI2 PERP PEX11G PFKFB1 PFKM PFKP PGBD5 PGM2L1 PGRMC1 PHB1 PHC2 PHF19 PHF21A PHGDH PHLDA2 PHLDA3 PID1 PIERCE2 PIGW PINX1 PIPOX PITPNM3 PKDCC PKIG PLA2G4A PLA2G5 PLA2G6 PLAAT3 PLAC8L1 PLAC9 PLAT PLAUR PLCB1 PLCB4 PLCD3 PLCH2 PLCXD2 PLD5 PLD6 PLEKHA2 PLEKHA6 PLEKHB1 PLEKHF1 PLEKHG3 PLEKHG5 PLGLB2 PLIN4 PLOD1 PLP1 PLP2 PLPP5 PLPPR3 PLSCR3 PLXNA4 PLXNB3 PLXND1 PMAIP1 PMP2 PMP22 PNMA2 PNP PNPLA3 PNPO POC1B-GALNT4 PODNL1 PODXL POLR1B POLR3G PON3 POP1 POSTN POU2F2 POU3F1 POU3F2 POU5F1B PPAN-P2RY11 PPARGC1B PPAT PPEF1 PPFIA2 PPFIA4 PPFIBP2 PPIF PPP1R14C PPP1R1C PPP1R21 PPP1R9A PPP2R3B PPP2R5B PPRC1 PRAG1 PRCD PRDM6 PRDX4 PREX1 PRICKLE1 PRICKLE2 PRKAR1B PRKAR2B PRKCD PRKCG PRKCZ PRKG1 PRMT2IP PRNP PROCR PROS1 PROX1 PRPH PRPS1 PRR36 PRR5 PRR5L PRRT2 PRRT4 PRSS33 PRSS56 PRUNE2 PRX PRXL2B PSD PSD2 PSD4 PSME1 PTCH1 PTCHD4 PTGES PTH1R PTH2R PTP4A3 PTPRH PTPRO PUM3 PUS7 PVR PYGM PYROXD2 QKI QRFPR QTMAN RAB11B RAB15 RAB26 RAB30 RAB31 RAB38 RAB3B RAB3IL1 RAB43 RAB6B RAB7B RABGGTB RAC2 RAC3 RAD17 RAI14 RALGDS RALGPS1 RALGPS2 RAMP2 RAP1GAP RAPGEF3 RAPGEF4 RARA RASA3 RASGEF1B RASGRP1 RASL10B RASL11B RASSF5 RASSF7 RASSF9 RBM38 RCL1 RCN3 RCOR2 RDH10 RDX REC8 REELD1 REEP2 RENBP RETREG1 RFLNB RFPL2 RFTN1 RGCC RGL3 RGMB RGS14 RGS16 RGS3 RGS4 RGS6 RGS8 RHBDF2 RHOB RHOJ RHPN1 RIBC1 RIC3 RIMS1 RIMS2 RIN1 RIN2 RIOX2 RIPOR2 RIPOR3 RITA1 RLBP1 RND2 RNF112 RNF152 RNF157 RNF207 RNF32 RNF43 RNF5 RNFT1 ROR2 RORA RPE65 RPF2 RPH3A RPL22L1 RPP25 RPP40 RPRML RPS6KA1 RRP12 RRP9 RRS1 RSPH1 RSPH14 RSPH3 RSPH4A RTL6 RTN2 RTN4R RTN4RL1 RTN4RL2 RUNDC3A RUNX2 RWDD2A RYR2 S100A13 S100A16 S100A2 S100A4 S100B S1PR1 S1PR2 S1PR5 SACK1C SALL4 SAMD4A SAMD5 SAMD9 SAMD9L SARDH SATB1 SAXO5 SAXO6 SBK1 SBK3 SCARB1 SCARF1 SCARF2 SCFD2 SCG2 SCLY SCN1A SCN4B SCN8A SCN9A SCNN1D SCUBE3 SDC1 SDF2L1 SDK2 SDSL SEC14L5 SEL1L3 SELENBP1 SEMA3B SEMA3C SEMA3D SEMA3E SEMA3G SEMA4A SEMA4D SEMA5B SEMA6B SEMA6D SEMA7A SERINC5 SERP2 SERPINE2 SERPING1 SERPINH1 SERTAD1 SEZ6 SEZ6L SEZ6L2 SFN SFRP1 SFXN3 SGCZ SGIP1 SH2B3 SH2D4A SH2D5 SH3BGR SH3BGRL2 SH3BP1 SH3GL3 SH3TC1 SHANK2 SHB SHC1 SHISA7 SHMT2 SIDT1 SIDT2 SIGMAR1 SIPA1L1 SIX5 SKA1 SKIDA1 SLAIN1 SLAMF7 SLC10A7 SLC12A1 SLC12A6 SLC13A3 SLC16A14 SLC16A9 SLC17A8 SLC19A1 SLC19A3 SLC1A1 SLC1A3 SLC1A5 SLC22A17 SLC24A3 SLC25A18 SLC25A19 SLC25A32 SLC25A35 SLC27A1 SLC29A1 SLC29A2 SLC29A3 SLC2A4 SLC35F2 SLC38A11 SLC38A3 SLC39A14 SLC39A8 SLC3A2 SLC43A1 SLC43A2 SLC45A1 SLC4A2 SLC4A4 SLC4A8 SLC66A1 SLC6A15 SLC6A6 SLC7A1 SLC7A2 SLC7A5 SLC7A8 SLCO2A1 SLCO2B1 SLCO4A1 SLIT1 SLITRK1 SLITRK2 SLITRK5 SLITRK6 SLX4 SMIM10 SMOC1 SMPDL3A SMTN SNAI1 SNCG SNTA1 SNTB1 SNX32 SOCS3 SOD3 SORCS2 SORD SOST SOX1 SOX13 SOX18 SOX2 SOX21 SOX3 SOX4 SOX6 SOX8 SOX9 SP9 SPACA9 SPARC SPATA1 SPATA13 SPATA18 SPATA2L SPEG SPIB SPMIP6 SPOCK1 SPOCK2 SPON2 SPP1 SPRED1 SPRY4 SPSB3 SPTBN2 SPTBN4 SPTBN5 SRCIN1 SRM SRPK3 SRPRB SRPX SSH1 SSH3 SSTR3 ST6GAL1 ST6GALNAC4 ST8SIA4 ST8SIA5 STAC2 STAR STAT6 STC2 STEAP3 STING1 STON2 STRA6 STRIP2 STX3 STX4 SVIP SYBU SYN1 SYNE3 SYNGR3 SYNGR4 SYNJ2 SYNPO SYNPO2L SYP SYT12 SYT17 SYT4 SYT7 SYTL2 TACC2 TAF4B TAF5L TAGLN2 TAMALIN TAP2 TAS1R1 TBC1D2 TBCC TBXA2R TCEAL8 TCF12 TCF15 TCIM TDRKH TESC TESK2 TEX19 TFAP2C TFAP4 TFEB TFPI2 TFR2 TGFB2 TGFBR3 TGIF1 THBS1 THBS2 THBS4 THRA THY1 TIGD3 TIMM22 TIMP3 TIMP4 TIRAP TKT TKTL1 TLCD2 TLCD3B TLE6 TLR3 TLR4 TM4SF20 TM6SF2 TM7SF2 TMC6 TMC8 TMCC2 TMEFF2 TMEM100 TMEM107 TMEM108 TMEM121B TMEM130 TMEM132B TMEM132E TMEM150C TMEM151B TMEM158 TMEM176B TMEM187 TMEM198 TMEM200B TMEM201 TMEM204 TMEM233 TMEM243 TMEM255A TMEM272 TMEM35B TMEM44 TMEM47 TMEM54 TMEM63B TMEM63C TMEM67 TMEM74 TMEM86A TMEM88 TMEM97 TMIGD2 TMPRSS15 TMPRSS5 TMSB4Y TMX3 TNC TNFRSF11B TNFRSF1A TNFRSF1B TNFRSF21 TNFRSF25 TNFSF13 TNFSF4 TNFSF9 TNN TNNI2 TNNI3 TNS1 TNS2 TOP1MT TOR4A TP53AIP1 TP53I3 TP53INP2 TPCN1 TPPP TPPP3 TRABD2B TRADD TRAF1 TRAF4 TRAP1 TREX1 TRIB3 TRIM14 TRIM45 TRIM58 TRIM67 TRIM8 TRNP1 TRPA1 TRPC4 TSNAXIP1 TSPAN11 TSPAN14 TSPAN15 TSPAN33 TSPAN4 TSPAN5 TSPO TSSK3 TSSK6 TTC21A TTC24 TTLL12 TTYH1 TTYH2 TUFT1 TWNK TXLNB TYRO3 U2AF1 UBA7 UBASH3B UBE2J1 UBE2L6 UCHL1 UFSP1 UHRF1 ULK1 ULK4 UNC13A UNC80 USP11 USP2 UTP25 UTP4 VAMP2 VARS1 VASN VAX1 VDR VEGFA VEGFC VIPR1 VPS37B VSTM2A VWA1 VXN WBP1 WDR17 WDR3 WDR4 WDR43 WDR46 WDR49 WDSUB1 WFDC1 WNT10B WNT11 WNT3 WNT5B WNT7B WNT9A WSB2 WSCD1 WSCD2 XBP1 XIRP2 XPOT YBX3 YDJC YPEL1 YPEL2 YPEL3 YPEL5 ZBTB16 ZBTB17 ZBTB18 ZBTB46 ZC3H12B ZCCHC24 ZDHHC11B ZDHHC2 ZDHHC21 ZEB2 ZFHX2 ZFHX4 ZFP2 ZFYVE1 ZHX2 ZHX3 ZIM2 ZMAT1 ZMAT4 ZMYND8 ZNF185 ZNF217 ZNF275 ZNF280A ZNF341 ZNF385B ZNF436 ZNF467 ZNF485 ZNF524 ZNF561 ZNF575 ZNF608 ZNF648 ZNF653 ZNF678 ZNF705A ZNF713 ZNF821 ZNF837 ZNF846 ZSCAN16 ZSCAN31 ZSWIM4 ZSWIM8
